Paper: PMC6560022
Gene lists read by software from the paper's tables and supplementary files (Rummagene). Names were converted to human gene symbols, whatever the organism studied; row order is not kept.

Column: 125_2019_Article_4859.nxml--Marker
Caption: increases or even significantly decreased the levels of these biomarkers (Fig. 5 and Table **2**)  Least squares mean percentage difference between canagliflozin 100 mg and 300 mg vs glimepirideTNFR1IL-6MMP7MMP8FN1CCL2CCL5HGFVEGFAFABP1
Genes (10): CCL2, CCL5, FABP1, FN1, HGF, IL6, MMP7, MMP8, TNFRSF1A, VEGFA
